Paper: PMC6121471
Source: Rummagene, which extracts columns of genes from supplementary tables. Genes are given as human symbols even where the study used another organism, and not in the table's order.

Column: ijms-19-02345.nxml--Protein
Caption: Hakai, RNA-binding motif 15 (RBM15), and zinc finger CCCH-type containing 13 (ZC3H13) proteins [5] (**Table 1**)  Mammalian m6A (N6-methyladenosine) regulatorsMETTL3METTL14METTL16FTOALKBH5WTAPVIRMACBLL1RBM15ZC3H13ABCF1eIF3HNRPA2B1IGF2BPsYTHDC1YTHDC2YTHDF1YTHDF2YTHDF3FMR1HNRNPCELAVL1G3BPs
Genes (20): FTO, YTHDC1, METTL16, YTHDC2, YTHDF1, ABCF1, HNRNPC, VIRMA, YTHDF2, METTL14, YTHDF3, ZC3H13, HNRNPA2B1, METTL3, WTAP, ALKBH5, RBM15, CBLL1, ELAVL1, FMR1
